Gene lists read by software from the paper's tables and supplementary files (Rummagene). Names were converted to human gene symbols, whatever the organism studied; row order is not kept.

Genes (61): ATM, ALK, EZH2, CDKN2A, SMARCA4, DIS3L2, SAMD9L, RUNX1, PTEN, GPC3, HAVCR2, FAS, CDH1, HRAS, SMARCB1, PAX5, TRIM28, NF2, CD27, BAP1, CEBPA, LIG4, REST, SMARCE1, MEN1, WT1, DICER1, GPR161, NBN, NF1, CTR9, RB1, CTLA4, PIK3CA, IKZF1, ABCB11, SH2D1A, SAMD9, SBDS, CREBBP, SETBP1, ETV6, TSC2, USB1, NSD1, FBXW7, GATA2, BLM, ITK, APC, STK11, TRIM37, CDC73, TP53, RET, RECQL4, CDKN1C, AIP, ELP1, PHOX2B, WAS
Column: 10689_2021_254_MOESM2_ESM.xlsx-Category_1_-_Individual_genes-Category_1_-_Genes_included_in_the_panel_as_individual_genes
Caption: Supplementary file2 (XLSX 96 kb)

Genes (75): RPS26, FANCB, TRIP13, TERT, KRAS, RPS17, BRAF, BRIP1, SDHA, FANCD2, NOP10, NHP2, PTPN11, XPC, CEP57, ERCC5, ACD, ERCC3, PARN, RPS10, A2ML1, RPL11, RPS7, ERCC4, FANCI, MSH6, MDH2, CTC1, SHOC2, MAP2K1, RTEL1, SLX4, SOS1, MAP2K2, SDHB, FANCC, XPA, EPCAM, SDHC, RPL35A, FANCG, PMS2, ERCC2, FANCE, MSH2, WRAP53, PALB2, DKC1, RPL5, VHL, RAD51C, FANCA, SDHAF2, MLH1, CBL, PTCH1, SDHD, BUB1B, RPS19, EPAS1, PTCH2, BRCA2, LZTR1, FH, BRCA1, DDB2, SUFU, RAF1, FANCL, TINF2, FANCF, RIT1, POLH, RPS24, NRAS
Column: 10689_2021_254_MOESM2_ESM.xlsx-Category_2_-_Group_genes_listed-Category_2_-_Genes_included_in_the_panel_as_grouped_genes
Caption: Supplementary file2 (XLSX 96 kb)

Genes (38): RPS15A, RPL18, RFWD3, RPS29, RPS11, RPL31, ERCC8, PMS1, RPL15, RAD51, RPS27A, MLH3, RPS15, RPL10A, RPL34, UBE2T, TSR2, RRAS2, RASA2, RPL10, GATA1, RPL26, RPL23, RPL36, FANCM, XRCC2, PPP1CB, RPLP0, MAD2L2, SOS2, RPL27, ERCC6, RPS28, ERCC1, RRAS, RPS27, RPL3, MSH3
Column: 10689_2021_254_MOESM2_ESM.xlsx-Category_2_-_Group_genes_listed-Genes_possibly_associated_with_group_syndromes
Caption: Supplementary file2 (XLSX 96 kb)

Genes (86): FANCG, RET, NBN, SMAD4, FANCC, TSC2, MEN1, PDGFRA, ERCC5, RECQL4, MAP2K1, BRIP1, DDB2, GPC3, RAF1, APC, TSC1, KRAS, TRIM37, HRAS, BRCA1, NSD1, NF2, WRAP53, CBL, TP53, ERCC4, BRCA2, REST, PALB2, XPA, BUB1B, DICER1, PTEN, RB1, PHOX2B, PDGFRB, NHP2, CTR9, WRN, ERCC2, FANCA, POLH, NOP10, BLM, MLH1, DIS3L2, ERCC1, SLX4, ERCC3, NRAS, STK11, FANCL, MSH6, FANCI, SOS1, SUFU, BRAF, SHOC2, MAP2K2, PRKAR1A, WT1, ATM, PMS2, SMARCA4, CDKN1C, RTEL1, SMARCB1, TERT, FANCF, FANCD2, PTCH1, PAX5, MSH2, ALK, FANCB, CDC73, VHL, XPC, TRIM28, EZH2, PTPN11, FANCE, NF1, TRIP13, BMPR1A
Column: 10689_2021_254_MOESM2_ESM.xlsx-Comparison_with_PanelApp-Comparison_with_PanelApp_genepanels
Caption: Supplementary file2 (XLSX 96 kb)

Genes (13): SOS2, RAD51C, SQSTM1, SH2B3, PARN, TINF2, DKC1, LZTR1, ACD, PPP1CB, RIT1, FANCM, CTC1
Column: 10689_2021_254_MOESM2_ESM.xlsx-Comparison_with_PanelApp-Unnamed_6
Caption: Supplementary file2 (XLSX 96 kb)

Genes (13): PIK3CA, NOTCH3, TNFRSF11A, PAX6, SPRED1, KLLN, AKT1, NFIX, TBXT, IGF2, SDHB, SDHD, MTAP
Column: 10689_2021_254_MOESM2_ESM.xlsx-Comparison_with_PanelApp-Unnamed_12
Caption: Supplementary file2 (XLSX 96 kb)

Genes (195): GNAS, NDRG4, RNASEL, ANKRD26, CIP2A, HABP2, SLC25A11, CHEK2, CARD11, SH2B3, BRCA1, SRY, INHA, LYST, CDKN1B, PRF1, GNA11, ASXL1, GBA1, POLE, GDNF, DNMT3A, FGFR2, RECQL, ATRX, MET, SEMA4A, GFI1, SMARCC2, CYLD, RABL3, SMARCA2, UROD, MPL, G6PC3, NTRK1, EGFR, HAX1, DHCR7, DHX34, KDM3B, RAD51B, POU6F2, FAN1, NFIX, JMJD1C, LHCGR, PRSS1, PIP4K2A, VPS13C, PDGFRB, ELANE, CDK4, SRP72, CDKN1A, STAT3, GATA3, PTPN12, PPM1D, NPAT, ADA, IDH1, KDM6A, GPR101, FLCN, TGFBR1, BTK, GLI3, WRN, XRCC3, CABLES1, MC1R, ABRAXAS1, MRE11, NYNRIN, SEC23B, DDX11, TERF2IP, PDGFB, OGG1, UNC13D, IDH2, RBBP6, HFE, IPMK, KLLN, MLLT1, GREM1, CTNNB1, GRHL2, AMH, KIF1B, KMT2A, BUB3, MBD4, SMAD4, EXO1, RAG1, ARID1A, SMO, RAG2, RHBDF2, TP53AIP1, SQSTM1, SMAD9, SFTPA1, DNAJC21, STN1, CDKN2C, RAD50, MYH9, XIAP, PMS2, ACTRT1, POT1, DROSHA, GALNT12, MUTYH, MUC5B, AMHR2, FAH, PDGFRA, BUB1, FLT3, SFTPA2, KMT2D, EDC4, TNFRSF13B, COL7A1, NFATC4, FASLG, EFL1, RPS20, FOCAD, ABL1, SPINK1, CDH23, STXBP2, TNFRSF11A, RAD51D, KIT, BARD1, AXIN2, ERBB2, TYK2, ARID5B, EXT1, GSKIP, ARID1B, ATR, CDKN2B, RNF43, ERCC6L2, AKT1, RAB27A, EXT2, GJB2, DDX41, PDCD4, CASP9, SPRED1, STX11, CIITA, BRF1, DDX3X, MECOM, KDM1A, CTNNA1, DOCK8, HOXB13, NPM1, NAF1, TFAP2A, TMEM127, NTHL1, HMBS, GNAQ, GAB2, EP300, MAX, ATG2B, MTAP, POLD1, PRKN, ARMC5, PRKAR1A, FGFR3, DLST, INHBA, RINT1, ESR2, MITF, HNF1A, BMPR1A, TG
Column: 10689_2021_254_MOESM2_ESM.xlsx-Assessed_genes_not_included-Assessed_genes_that_are_currently_not_included_in_the_panel
Caption: Supplementary file2 (XLSX 96 kb)

Paper: PMC8484084
